Gene lists read by software from the paper's tables and supplementary files (Rummagene). Names were converted to human gene symbols, whatever the organism studied; row order is not kept.

Genes (6): MBD5, PCDHB13, TNRC6A, SETD5, GPATCH8, XKR6
Column: main.nxml--Yellow_Module
Caption: 79 hub genes. The top 10 hub genes from each module are presented in **Table 2**  Top hub genes from WGCNACFL1CUEDC2DRAP1CUTATIMM50FXR2FKBP2GAPDHCOX4I1MICOS13PSMB6

Genes (11): MICOS13, FXR2, COX4I1, DRAP1, PSMB6, TIMM50, CFL1, GAPDH, FKBP2, CUTA, CUEDC2
Column: main.nxml--Green_Module
Caption: 79 hub genes. The top 10 hub genes from each module are presented in **Table 2**  Top hub genes from WGCNACFL1CUEDC2DRAP1CUTATIMM50FXR2FKBP2GAPDHCOX4I1MICOS13PSMB6

Genes (78): PFN1, PRMT1, FKBP2, TUFM, MRPS26, MFN2, UBE2M, AAMP, GAPDH, ATP6V0B, DRAP1, DDOST, TMEM208, EIF4H, NDUFA3, SSR4, CYC1, RNF5, BCAP31, POLR2I, NONO, ELOF1, EXOSC5, C12orf57, MEA1, LAGE3, C19orf53, TRIR, PARK7, PSAP, TBCB, MRPS34, ANAPC11, PPP1CA, CUEDC2, OAZ2, CIAO2B, CUTA, TMEM205, L3MBTL2, NDUFB10, RPL8, PPM1G, TIMM50, BORCS8, COX4I1, YKT6, MRPL2, UBA52, EDF1, STOML2, RUVBL2, CHMP2A, NDUFA8, TEX264, MICOS13, UBL7, CFL1, ERI3, ROMO1, PHF23, PSMB6, PINK1, TIMM13, PES1, NDUFV1, MIEN1, FXR2, GADD45GIP1, APBB1, TFPT, LSM4, LAMTOR1, NOP9, STUB1, AHCY, NDUFS6, HMOX2
Column: mmc7.txt--Ensembl_ID; mmc7.txt--geneSymbol

Paper: PMC9948892
